Paper: PMC9578707 (part 3 of 11)
Gene lists read by software from the paper's tables and supplementary files (Rummagene). Names were converted to human gene symbols, whatever the organism studied; row order is not kept.

Column: elife-81398-fig2-data4.xlsx-S0077-A1-Symbol
Genes (1417): A3GALT2, AADACL4, ABHD13, ABHD2, ACP3, ACVR1, ACVR1B, ACVR1C, ACVR2A, ACVRL1, ADCK2, ADCK5, ADIG, AGER, AJAP1, ALCAM, ALK, AMIGO1, AMIGO2, AMIGO3, AMN, ANTKMT, ANTXR1, ANTXR2, AP5S1, APCDD1, APCDD1L, APLP1, APLP2, APMAP, APOL4, APP, AREG, AREL1, ARHGAP42, ARL10, ARMC10, ARMCX2, ARMCX3, ARMCX6, ARSD, ASGR2, ATPSCKMT, AVL9, AXL, BAMBI, BCAM, BDNF, BET1, BET1L, BLTP1, BMPR1A, BMPR1B, BOC, BRICD5, BST2, BTC, BTLA, BTN3A1, BTN3A2, BTN3A3, BTNL3, BTNL8, BTNL9, C2CD2L, CABP7, CACHD1, CADM1, CADM2, CADM3, CADM4, CALN1, CALY, CANX, CCDC107, CCDC136, CCDC144A, CCDC167, CCDC47, CCL5, CCL7, CD101, CD109, CD163L1, CD164, CD164L2, CD180, CD1A, CD1B, CD1D, CD2, CD200R1, CD207, CD209, CD22, CD226, CD244, CD247, CD248, CD27, CD274, CD276, CD28, CD300A, CD300C, CD300E, CD300LB, CD300LD, CD300LF, CD300LG, CD302, CD320, CD33, CD3D, CD3E, CD3G, CD4, CD40, CD44, CD46, CD48, CD5, CD52, CD55, CD58, CD59, CD6, CD68, CD69, CD7, CD70, CD72, CD74, CD79A, CD79B, CD80, CD83, CD84, CD86, CD8A, CD8B, CD93, CD96, CD99, CD99L2, CDCP1, CDH1, CDH10, CDH12, CDH15, CDH16, CDH17, CDH18, CDH19, CDH2, CDH20, CDH22, CDH23, CDH24, CDH26, CDH3, CDH4, CDH6, CDH7, CDH8, CDH9, CDHR1, CDHR2, CDHR3, CDHR4, CDHR5, CDON, CDRT15L2, CEACAM1, CEACAM20, CEACAM21, CEACAM3, CEACAM4, CEACAM6, CEACAM7, CEMIP2, CEND1, CFAP57, CHIC1, CHIC2, CHL1, CHODL, CHST9, CIP2A, CISD2, CKAP4, CLEC10A, CLEC12A, CLEC12B, CLEC14A, CLEC17A, CLEC1A, CLEC1B, CLEC2A, CLEC2L, CLEC4A, CLEC4C, CLEC4E, CLEC4F, CLEC4G, CLEC4M, CLEC9A, CLMN, CLMP, CLSTN1, CLSTN2, CLSTN3, CLTRN, CNMD, CNPPD1, CNST, CNTFR, CNTN6, CNTNAP1, CNTNAP2, CNTNAP3, CNTNAP3B, CNTNAP4, CNTNAP5, COL13A1, COL17A1, COL25A1, COLEC12, CR1, CR2, CRB2, CRB3, CRELD1, CRLF2, CRYAB, CSF1, CSF1R, CSF2RA, CSF2RB, CSMD1, CSMD2, CSMD3, CSPG4, CSPG5, CTLA4, CTXN1, CTXN2, CTXN3, CUZD1, CX3CL1, CXADR, CXCL16, CYYR1, DAG1, DCAF17, DCAKD, DCBLD1, DCBLD2, DCC, DCHS1, DCHS2, DCP1B, DDR2, DENND1A, DENND1B, DENND3, DEUP1, DEXI, DGCR2, DLK1, DLK2, DLL1, DLL3, DLL4, DMRT2, DMXL2, DNAAF10, DNAJB12, DNAJB14, DNAJC1, DNAJC10, DNAJC11, DNAJC15, DNAJC16, DNAJC18, DNAJC30, DNAJC4, DNAJC5, DNAJC5B, DNAJC5G, DNER, DOK7, DONSON, DOP1A, DPH7, DSC1, DSC2, DSC3, DSCAM, DSCAML1, DSG1, DSG2, DSG3, DSG4, DYRK2, DZIP3, EDA, EDA2R, EDAR, EEF1E1, EFNA3, EFNA4, EFNA5, EFNB1, EFNB2, EFNB3, EGF, EGFR, EIF3L, ELAPOR1, ELAPOR2, ELFN1, ELFN2, ELMOD1, ELP6, EMCN, EMD, ENG, ENTREP1, EPB41L3, EPCAM, EPGN, EPHA10, EPHA2, EPHA7, EPHB1, EPHB3, EPHB4, EPOR, EQTN, EREG, ERLN, ERMAP, ERVMER34-1, ERVV-1, ESAM, ESYT2, ESYT3, EVA1A, EVA1C, EVC, EVC2, EVI2A, EXD2, F11R, F3, FAM162A, FAM163A, FAM163B, FAM171A1, FAM171A2, FAM171B, FAM174B, FAM187A, FAM187B, FAM209A, FAM234A, FAM3A, FAM3B, FAM3D, FAS, FASLG, FAT1, FAT2, FAT3, FAT4, FATE1, FCAMR, FCAR, FCER2, FCGR1A, FCGR2A, FCGR3B, FCGRT, FCMR, FCN1, FCRL1, FCRL3, FCRL4, FCRL5, FCRL6, FCRLA, FER1L6, FGFR1, FGFR2, FGFR3, FGFR4, FGFRL1, FIG4, FLRT1, FLRT2, FLRT3, FLT1, FLT3, FLT3LG, FLT4, FNDC3A, FNDC3B, FNDC4, FNDC5, FNDC9, FOCAD, FOLR1, FOLR2, FRAS1, FREM2, FRMD3, FRMD5, FSD1L, FUT3, GFRA1, GFRA3, GFRAL, GHR, GINM1, GLCCI1, GLIPR1, GLIPR1L2, GLT8D1, GP1BA, GP1BB, GP2, GP5, GP6, GP9, GPA33, GPATCH2L, GPC1, GPC3, GPC4, GPIHBP1, GPNMB, GPSM2, GRAMD1A, GRAMD1B, GRAMD1C, GRAMD2A, GRAMD2B, GREB1, GULP1, GYPA, GYPB, GYPC, GYPE, HACL2, HAPLN3, HAVCR1, HAVCR2, HBEGF, HBS1L, HCST, HEG1, HEPACAM, HEPHL1, HERPUD2, HFE, HHIP, HHLA2, HILPDA, HJV, HLA-A, HLA-B, HLA-C, HLA-DMA, HLA-DMB, HLA-DOA, HLA-DOB, HLA-DPA1, HLA-DPB1, HLA-DQA1, HLA-DQB1, HLA-DQB2, HLA-DRA, HLA-DRB5, HLA-E, HLA-G, HPS3, HRK, HTATIP2, ICA1, ICAM1, ICAM2, ICAM3, ICAM5, ICOS, ICOSLG, IER3, IFI30, IFI6, IFNAR1, IFNGR1, IFNGR2, IFNLR1, IFRD1, IFRD2, IGDCC3, IGDCC4, IGF1R, IGF2, IGF2R, IGFALS, IGFLR1, IGSF11, IGSF23, IGSF3, IGSF5, IGSF8, IGSF9, IGSF9B, IL10RA, IL10RB, IL11RA, IL12A, IL12RB1, IL12RB2, IL13RA1, IL13RA2, IL15RA, IL17RA, IL17RB, IL17RC, IL17RD, IL17RE, IL18R1, IL18RAP, IL19, IL1R1, IL1R2, IL1RAP, IL1RAPL1, IL1RAPL2, IL20RA, IL20RB, IL21R, IL22RA1, IL27RA, IL2RB, IL2RG, IL31RA, IL33R, IL36R, IL3RA, IL4R, IL5RA, IL6R, IL6ST, ILDR1, ILDR2, IMPG2, INSR, INSRR, INTS2, INTS5, IQCF1, IQCF3, IQCF5, IRAG1, IRAG2, ISLR2, ITFG1, ITGA1, ITGA10, ITGA11, ITGA2, ITGA2B, ITGA3, ITGA4, ITGA5, ITGA6, ITGA7, ITGA8, ITGA9, ITGAD, ITGAE, ITGAL, ITGAM, ITGAV, ITGAX, ITGB1, ITGB2, ITGB3, ITGB4, ITGB5, ITGB7, ITGB8, ITM2A, ITM2B, ITM2C, ITPRIP, ITPRIPL2, ITSN1, IZUMO2, IZUMO3, JAG1, JAG2, JAM2, JAM3, JPH1, JPH2, JPH3, JPH4, JTB, KANSL1L, KASH5, KDR, KHDC1, KIAA0319, KIAA1549L, KIAA2013, KIR2DL3, KIR3DL1, KIR3DL2, KIR3DL3, KIRREL1, KIRREL2, KIRREL3, KIT, KITLG, KL, KLRB1, KLRC1, KLRC2, KLRC3, KLRD1, KLRF1, KLRF2, KLRG1, KLRG2, KLRK1, KREMEN1, KREMEN2, KTN1, L1CAM, LAG3, LAT, LAX1, LAYN, LCTL, LDLRAD1, LDLRAD3, LDLRAD4, LEMD1, LENG8, LIFR, LILRA1, LILRA2, LILRA4, LILRA5, LILRA6, LILRB2, LILRB3, LILRB4, LILRB5, LINGO1, LINGO2, LINGO3, LINGO4, LITAF, LMAN1, LMAN1L, LMAN2, LMAN2L, LMO7, LMTK1, LMTK2, LMTK3, LRBA, LRCH1, LRCH3, LRCH4, LRFN1, LRFN2, LRFN4, LRFN5, LRIG1, LRIG2, LRIT1, LRIT2, LRIT3, LRP1, LRP10, LRP11, LRP12, LRP1B, LRP2, LRP3, LRP4, LRP5, LRP6, LRP8, LRRC15, LRRC24, LRRC25, LRRC26, LRRC3, LRRC32, LRRC37A2, LRRC37A3, LRRC3B, LRRC3C, LRRC4, LRRC4B, LRRC4C, LRRC52, LRRC53, LRRC66, LRRC70, LRRN1, LRRN2, LRRN3, LRRN4, LRRN4CL, LRRTM1, LRRTM3, LRRTM4, LRTM1, LRTM2, LRTM3, LSAMP, LSMEM1, LST1, LTBR, LTK, LY6D, LY6E, LY6G5C, LY6G6C, LY6G6D, LY6G6F, LY6K, LY75, LY75-CD302, LY9, LYNX1, LYPD3, LYPD5, LYVE1, M6PR, MADCAM1, MAGEA4, MAGED4, MAGED4B, MAGEH1, MAMDC4, MANSC1, MANSC4, MARCO, MCAM, MDFIC, MED23, MEGF10, MEGF11, MEGF8, MEGF9, MEMO1, MERTK, MET, MFAP3, MFAP3L, MFRP, MIA2, MICA, MICB, MILR1, MIMS1, MINAR1, MINAR2, MKKS, MLANA, MLEC, MLLT10, MOSPD2, MPEG1, MPHOSPH10, MPL, MPZ, MPZL2, MPZL3, MR1, MRAP, MRAP2, MRC1, MRC2, MSANTD3-TMEFF1, MSLN, MSR1, MST1R, MTCL3, MTDH, MUC1, MUC12, MUC13, MUC16, MUC17, MUC21, MUC22, MUC3A, MUC4, MUCL3, MXRA8, MYEOV, MYOF, MYORG, MYRFL, NBAS, NBEA, NCAM1, NCEH1, NCLN, NCMAP, NCR1, NCR2, NCR3, NCR3LG1, NDN, NDRG2, NDRG4, NDUFC2-KCTD14, NECTIN1, NECTIN2, NECTIN4, NEGR1, NELL2, NEO1, NETO1, NETO2, NFAM1, NFASC, NGFR, NLGN1, NLGN2, NLGN3, NLGN4X, NLGN4Y, NNAT, NOMO1, NOMO2, NOMO3, NOTCH1, NOTCH2, NOTCH3, NOTCH4, NPDC1, NPHS1, NPHS2, NPR2, NPR3, NPTN, NRCAM, NRG1, NRG2, NRG4, NRN1, NRP1, NRROS, NRXN1, NRXN2, NRXN3, NSG1, NTM, NTRK1, NTRK2, NTRK3, NUAK2, NXPE1, OC90, OGFOD3, OLR1, OPALIN, OSBPL5, OSBPL8, OSCAR, OSMR, OSTM1, OTOF, PACRG, PALD1, PARM1, PARVA, PBXIP1, PCDH1, PCDH10, PCDH11X, PCDH12, PCDH15, PCDH17, PCDH18, PCDH19, PCDH7, PCDH8, PCDH9, PCDHA1, PCDHA12, PCDHA13, PCDHA3, PCDHA4, PCDHA5, PCDHA6, PCDHA7, PCDHAC1, PCDHAC2, PCDHB1, PCDHB10, PCDHB11, PCDHB12, PCDHB13, PCDHB14, PCDHB15, PCDHB16, PCDHB2, PCDHB3, PCDHB4, PCDHB5, PCDHB6, PCDHB7, PCDHB9, PCDHGA1, PCDHGA11, PCDHGA12, PCDHGA2, PCDHGA3, PCDHGA5, PCDHGA7, PCDHGB1, PCDHGB2, PCDHGB4, PCDHGB5, PCDHGB6, PCDHGB7, PCDHGC4, PCDHGC5, PDCD1, PDCD1LG2, PDGFRA, PDGFRB, PDLIM5, PEAR1, PECAM1, PFDN1, PFN2, PGRMC1, PGRMC2, PI16, PIANP, PIGR, PIK3IP1, PILRA, PILRB, PKHD1, PKHD1L1, PLAAT1, PLAAT2, PLAAT4, PLAUR, PLIN1, PLIN5, PLSCR4, PLSCR5, PLVAP, PLXDC1, PLXDC2, PLXNA1, PLXNA2, PLXNA3, PLXNA4, PLXNB1, PLXNB2, PLXNB3, PLXNC1, PLXND1, PMEL, PMEPA1, PNLDC1, PODXL, PODXL2, POLR2J3, PPFIA1, PPP1R3A, PPP1R3F, PRAP1, PRIMA1, PRND, PRNP, PROCR, PROS1, PRRG1, PRRG2, PRRG3, PRRG4, PRUNE2, PSCA, PTGFRN, PTPRA, PTPRB, PTPRD, PTPRE, PTPRF, PTPRG, PTPRH, PTPRJ, PTPRK, PTPRM, PTPRN2, PTPRQ, PTPRR, PTPRS, PTPRT, PTPRU, PTPRZ1, PTTG1IP, PVR, PVRIG, RAB18, RAET1E, RAET1G, RAET1L, RAMP1, RAMP2, RAMP3, RCAN2, RDH16, RECK, RELCH, RELL1, RELL2, RELT, RET, RGMB, RGS9BP, RGSL1, RMDN2, RNF112, RNF122, RNF13, RNF133, RNF144A, RNF144B, RNF148, RNF149, RNF152, RNF167, RNF180, RNF183, RNF222, RNF24, RNF43, ROBO1, ROBO2, ROBO4, ROR1, ROR2, RPGR, RPRM, RPRML, RTBDN, RTL1, RTN4R, RTP1, RTP2, RTP3, RTP4, RYK, S100A10, SAA2-SAA4, SAMD5, SAYSD1, SCARA3, SCARA5, SCARB1, SCARB2, SCARF2, SCIMP, SDK1, SDK2, SECTM1, SEL1L, SEL1L2, SELE, SELENOK, SELL, SELP, SELPLG, SEMA4A, SEMA4B, SEMA4C, SEMA4D, SEMA4F, SEMA4G, SEMA5A, SEMA5B, SEMA6A, SEMA6B, SEMA6C, SEMA6D, SEMA7A, SERAC1, SERF1A, SERF1B, SERPINA10, SERTM1, SEZ6L, SEZ6L2, SGCA, SGCB, SGCE, SGCG, SGCZ, SH3TC1, SHISAL1, SHISAL2A, SHISAL2B, SHLD2, SIGIRR, SIGLEC1, SIGLEC10, SIGLEC11, SIGLEC12, SIGLEC14, SIGLEC15, SIGLEC5, SIGLEC6, SIGLEC7, SIGLEC8, SIGLEC9, SIGLECL1, SIGMAR1, SIRPA, SIRPB1, SIRPB2, SIRPG, SIT1, SLAMF1, SLAMF6, SLAMF8, SLAMF9, SLFN12L, SLIT2, SLITRK1, SLITRK2, SLITRK3, SLITRK4, SLITRK5, SLITRK6, SLMAP, SMAD2, SMAGP, SMCO2, SMCO3, SMCO4, SMG8, SMG9, SMIM1, SMIM10, SMIM12, SMIM13, SMIM14, SMIM17, SMIM19, SMIM2, SMIM20, SMIM21, SMIM22, SMIM3, SMIM5, SMIM8, SMIM9, SMLR1, SMOC2, SMYD4, SNPH, SORCS1, SORCS2, SORCS3, SORL1, SPACA1, SPACA3, SPATA3, SPATA31D1, SPATA31E1, SPATA31F1, SPATA9, SPEM1, SPINT1, SPINT2, SPRED1, SPRED2, SPRED3, SPRY1, SPRY2, SPRY3, SPRY4, SSBP2, SSMEM1, ST14, STAB1, STAB2, STX10, STX12, STX16, STX18, STX1B, STX2, STX3, STX5, STX6, STX7, STX8, SUSD1, SUSD2, SUSD3, SUSD4, SUSD6, SYBU, SYT14, SYT15, SYT2, SYT3, SYT5, SYT6, SYT7, SYT8, SYT9, TACSTD2, TAPBPL, TAX1BP1, TBC1D23, TBC1D3, TBC1D30, TBC1D5, TBC1D7, TCTA, TCTN2, TCTN3, TECTA, TECTB, TEK, TENM1, TENM2, TENM3, TENM4, TEX101, TEX264, TEX29, TEX38, TFRC, TGFA, TGFBR1, TGFBR2, TGFBR3L, THAP4, THBD, THSD1, THSD4, THSD7A, THSD7B, THY1, TIE1, TIMD4, TLR1, TLR10, TLR2, TLR3, TLR4, TLR5, TLR6, TLR7, TLR8, TMCO2, TMCO5A, TMED1, TMED10, TMED2, TMED3, TMED4, TMED5, TMED7, TMED9, TMEFF1, TMEM106A, TMEM106B, TMEM108, TMEM11, TMEM119, TMEM123, TMEM130, TMEM131L, TMEM132A, TMEM132B, TMEM132D, TMEM132E, TMEM154, TMEM158, TMEM167A, TMEM183A, TMEM190, TMEM191B, TMEM207, TMEM210, TMEM213, TMEM240, TMEM25, TMEM252, TMEM51, TMEM52, TMEM53, TMEM59, TMEM59L, TMEM61, TMEM89, TMEM9, TMEM92, TMEM95, TMEM98, TMEM9B, TMIGD1, TMIGD2, TMX1, TMX4, TNFRSF10B, TNFRSF10C, TNFRSF11A, TNFRSF12A, TNFRSF13B, TNFRSF13C, TNFRSF14, TNFRSF17, TNFRSF18, TNFRSF19, TNFRSF1A, TNFRSF1B, TNFRSF21, TNFRSF25, TNFRSF4, TNFRSF8, TNFSF13B, TNFSF14, TNFSF18, TNFSF8, TNMD, TP53I13, TPBG, TPBGL, TRAF3IP3, TRAT1, TRDN, TREM1, TREM2, TREML1, TREML2, TREML4, TRIL, TRIM13, TRIM55, TRIM59, TRIQK, TSC2, TSNARE1, TTC14, TTI2, TXNDC11, TXNDC15, TXNDC16, TYRO3, TYROBP, TYRP1, ULBP1, ULBP2, UMODL1, UNC5A, UNC5B, UNC5C, UNC5D, UNC79, UPK2, UPK3A, UPK3B, UPK3BL1, UQCC5, VASN, VCAM1, VLDLR, VOPP1, VSIG1, VSIG10, VSIG10L, VSIG2, VSIG4, VSIG8, VSTM1, VSTM4, VSTM5, WDFY4, WDR11, WDR17, WDR33, WHRN, WNT10A, WNT4, XG, ZAN, ZNRF3, ZNRF4, ZP1, ZP2, ZP3, ZP4, ZPLD1

Column: elife-81398-fig2-data4.xlsx-S0078-A1-Symbol
Genes (1391): A3GALT2, AADACL4, ABHD13, ABHD2, ACP3, ACVR1, ACVR1B, ACVR1C, ACVR2A, ACVRL1, ADCK2, ADCK5, ADIG, AGER, ALCAM, ALK, AMIGO1, AMIGO2, AMIGO3, AMN, ANTKMT, ANTXR1, AP5S1, APCDD1, APCDD1L, APLP2, APMAP, APOL4, APP, AREG, AREL1, ARHGAP42, ARL10, ARMC10, ARMCX2, ARMCX3, ARMCX6, ARSD, ASGR2, ATPSCKMT, AVL9, AXL, BAMBI, BCAM, BDNF, BET1, BET1L, BLTP1, BMPR1A, BMPR1B, BOC, BRICD5, BST2, BTC, BTLA, BTN3A1, BTN3A2, BTN3A3, BTNL2, BTNL3, BTNL8, BTNL9, C2CD2L, CABLES2, CABP7, CACHD1, CADM1, CADM2, CADM3, CADM4, CALN1, CALY, CANX, CCDC107, CCDC136, CCDC141, CCDC144A, CCDC167, CCDC47, CCL5, CCL7, CD101, CD109, CD163L1, CD164, CD164L2, CD180, CD1A, CD1B, CD1C, CD1D, CD1E, CD200R1, CD207, CD22, CD226, CD244, CD247, CD248, CD27, CD274, CD276, CD28, CD300A, CD300E, CD300LB, CD300LD, CD300LF, CD300LG, CD302, CD320, CD33, CD3D, CD3E, CD3G, CD40, CD44, CD46, CD48, CD55, CD58, CD59, CD6, CD68, CD69, CD70, CD72, CD74, CD79A, CD79B, CD80, CD83, CD84, CD86, CD8A, CD8B, CD93, CD96, CD99, CD99L2, CDCP1, CDH1, CDH10, CDH12, CDH15, CDH16, CDH17, CDH18, CDH19, CDH2, CDH20, CDH22, CDH23, CDH24, CDH26, CDH3, CDH4, CDH5, CDH6, CDH7, CDH8, CDHR1, CDHR2, CDHR3, CDHR4, CDHR5, CDON, CDRT15L2, CEACAM1, CEACAM19, CEACAM20, CEACAM21, CEACAM3, CEACAM4, CEACAM6, CEACAM7, CEMIP2, CEND1, CFAP57, CHIC1, CHIC2, CHL1, CHODL, CHST9, CIP2A, CISD2, CKAP4, CLEC10A, CLEC12A, CLEC12B, CLEC14A, CLEC17A, CLEC1A, CLEC1B, CLEC2A, CLEC2L, CLEC4A, CLEC4C, CLEC4E, CLEC4F, CLEC4G, CLEC4M, CLEC6A, CLEC9A, CLGN, CLMN, CLMP, CLSTN1, CLSTN2, CLSTN3, CLTRN, CNMD, CNPPD1, CNST, CNTFR, CNTN6, CNTNAP1, CNTNAP2, CNTNAP3, CNTNAP3B, CNTNAP4, CNTNAP5, COL13A1, COL17A1, COL25A1, COLEC12, CR1, CR2, CRB1, CRB2, CRB3, CRELD1, CRLF2, CRYAB, CSF1, CSF1R, CSF2RA, CSF2RB, CSF3R, CSMD1, CSMD2, CSMD3, CSPG4, CSPG5, CTLA4, CTXN1, CTXN2, CTXN3, CUZD1, CX3CL1, CXCL16, CYYR1, DAG1, DCAF17, DCAKD, DCBLD1, DCBLD2, DCC, DCHS1, DCHS2, DCP1B, DDR2, DENND1A, DENND1B, DENND3, DEUP1, DEXI, DGCR2, DLK1, DLK2, DLL1, DLL3, DLL4, DMRT2, DMXL2, DNAAF10, DNAJB12, DNAJB14, DNAJC1, DNAJC10, DNAJC11, DNAJC15, DNAJC16, DNAJC18, DNAJC30, DNAJC4, DNAJC5, DNAJC5B, DNAJC5G, DNER, DOK7, DONSON, DOP1A, DPH7, DSC1, DSC2, DSC3, DSCAM, DSCAML1, DSG1, DSG2, DSG3, DSG4, DYRK2, DZIP3, ECSCR, EDA, EDA2R, EDAR, EEF1E1, EFNA3, EFNA4, EFNA5, EFNB1, EFNB2, EFNB3, EGF, EGFR, EIF3L, ELAPOR1, ELAPOR2, ELFN1, ELFN2, ELMOD1, ELP6, EMB, EMD, ENG, ENTREP1, EPB41L3, EPCAM, EPGN, EPHA10, EPHA2, EPHA7, EPHB1, EPHB3, EPHB4, EPOR, EQTN, EREG, ERLN, ERMAP, ERVV-1, ESAM, ESYT2, ESYT3, EVA1A, EVA1C, EVC, EVC2, EVI2A, EXD2, F11R, F3, FAM162A, FAM162B, FAM163A, FAM163B, FAM171A1, FAM171A2, FAM174B, FAM187A, FAM187B, FAM209A, FAM209B, FAM234A, FAM3A, FAM3B, FAM3D, FASLG, FAT1, FAT2, FAT3, FAT4, FATE1, FCAMR, FCAR, FCER1G, FCER2, FCGR1A, FCGR2A, FCGR2B, FCGR3B, FCGRT, FCMR, FCN1, FCRL1, FCRL4, FCRL5, FCRL6, FCRLA, FER1L6, FGFR1, FGFR2, FGFR3, FGFR4, FGFRL1, FIG4, FLRT1, FLRT2, FLRT3, FLT1, FLT3, FLT3LG, FLT4, FNDC3A, FNDC3B, FNDC4, FNDC5, FNDC9, FOCAD, FOLR2, FRAS1, FREM2, FRMD3, FRMD5, FSD1L, FUT3, GFRA1, GFRA3, GFRAL, GHR, GINM1, GLCCI1, GLIPR1, GLIPR1L2, GLT8D1, GP1BA, GP1BB, GP2, GP5, GP6, GP9, GPA33, GPATCH2L, GPC1, GPC3, GPC4, GPIHBP1, GPNMB, GPSM2, GRAMD1A, GRAMD1B, GRAMD1C, GRAMD2A, GRAMD2B, GREB1, GULP1, GYPA, GYPC, GYPE, HACL2, HAPLN3, HAVCR1, HAVCR2, HBEGF, HBS1L, HCST, HEG1, HEPACAM, HERPUD2, HFE, HHIP, HHLA2, HILPDA, HJV, HLA-A, HLA-B, HLA-C, HLA-DMA, HLA-DMB, HLA-DOA, HLA-DOB, HLA-DPA1, HLA-DPB1, HLA-DQA1, HLA-DQB1, HLA-DQB2, HLA-DRB5, HLA-E, HLA-G, HPS3, HRK, HTATIP2, ICA1, ICAM1, ICAM2, ICAM3, ICAM4, ICAM5, ICOS, ICOSLG, IER3, IFI6, IFNAR1, IFNGR1, IFNLR1, IFRD1, IFRD2, IGDCC3, IGDCC4, IGF1R, IGF2, IGF2R, IGFALS, IGFLR1, IGSF11, IGSF23, IGSF3, IGSF5, IGSF8, IGSF9, IGSF9B, IL10RB, IL11RA, IL12A, IL12RB1, IL12RB2, IL13RA1, IL13RA2, IL15RA, IL17RA, IL17RB, IL17RC, IL17RD, IL17RE, IL18R1, IL18RAP, IL19, IL1R1, IL1R2, IL1RAP, IL1RAPL2, IL20RA, IL20RB, IL21R, IL22RA1, IL27RA, IL2RA, IL2RB, IL2RG, IL31RA, IL33R, IL36R, IL3RA, IL4R, IL5RA, IL6R, IL6ST, ILDR1, ILDR2, IMPG2, INSR, INSRR, INTS2, INTS5, IQCF1, IQCF3, IQCF5, IRAG1, IRAG2, ISLR2, ITFG1, ITGA1, ITGA10, ITGA11, ITGA2, ITGA2B, ITGA3, ITGA4, ITGA5, ITGA6, ITGA7, ITGA8, ITGA9, ITGAD, ITGAE, ITGAL, ITGAM, ITGAV, ITGAX, ITGB2, ITGB3, ITGB4, ITGB5, ITGB6, ITGB7, ITGB8, ITM2A, ITM2B, ITM2C, ITPRIP, ITPRIPL2, ITSN1, IZUMO2, JAG1, JAG2, JAM2, JAM3, JAML, JPH1, JPH2, JPH3, JPH4, JTB, KANSL1L, KASH5, KDR, KHDC1, KIAA0319, KIAA1549L, KIAA2013, KIR2DL3, KIR3DL1, KIR3DL2, KIR3DL3, KIRREL1, KIRREL2, KIRREL3, KIT, KITLG, KL, KLRB1, KLRC1, KLRC2, KLRC3, KLRD1, KLRF2, KLRG1, KLRG2, KLRK1, KREMEN1, KREMEN2, KTN1, L1CAM, LAG3, LAIR1, LAT, LAX1, LAYN, LCTL, LDLRAD1, LDLRAD3, LDLRAD4, LEMD1, LENG8, LIFR, LILRA1, LILRA2, LILRA4, LILRA5, LILRA6, LILRB2, LILRB3, LILRB4, LILRB5, LINGO1, LINGO2, LINGO3, LINGO4, LITAF, LMAN1, LMAN2, LMO7, LMTK1, LMTK2, LMTK3, LRBA, LRCH1, LRCH3, LRCH4, LRFN1, LRFN2, LRFN4, LRFN5, LRIG1, LRIG2, LRIT1, LRIT2, LRP1, LRP10, LRP11, LRP12, LRP1B, LRP2, LRP3, LRP4, LRP6, LRP8, LRRC15, LRRC24, LRRC25, LRRC26, LRRC3, LRRC32, LRRC37A2, LRRC37A3, LRRC38, LRRC3B, LRRC3C, LRRC4, LRRC4B, LRRC4C, LRRC52, LRRC53, LRRC66, LRRC70, LRRN1, LRRN2, LRRN3, LRRN4, LRRN4CL, LRRTM1, LRRTM2, LRRTM3, LRRTM4, LRTM1, LRTM2, LRTM3, LSAMP, LSMEM1, LST1, LTBR, LTK, LY6D, LY6E, LY6G5C, LY6G6C, LY6G6D, LY6G6F, LY6K, LY75, LY75-CD302, LY9, LYNX1, LYPD3, LYPD5, LYVE1, M6PR, MADCAM1, MAGEA4, MAGED4, MAGED4B, MAGEH1, MAMDC4, MANSC1, MANSC4, MARCO, MCAM, MDFIC, MED23, MEGF10, MEGF11, MEGF8, MEGF9, MERTK, MET, MFAP3, MFAP3L, MFRP, MIA2, MICA, MICB, MILR1, MIMS1, MINAR1, MINAR2, MKKS, MLANA, MLEC, MLLT10, MOSPD2, MPEG1, MPHOSPH10, MPL, MPZ, MPZL2, MR1, MRAP, MRAP2, MRC2, MSANTD3-TMEFF1, MSLN, MSR1, MST1R, MTCL3, MTDH, MUC1, MUC12, MUC13, MUC15, MUC16, MUC21, MUC22, MUC3A, MUC4, MUCL3, MXRA8, MYEOV, MYOF, MYORG, MYRFL, NAV3, NBAS, NBEA, NCEH1, NCLN, NCMAP, NCR1, NCR2, NCR3, NDN, NDRG2, NDRG4, NDUFC2-KCTD14, NECTIN1, NECTIN2, NECTIN4, NEGR1, NELL2, NEO1, NETO1, NETO2, NFAM1, NFASC, NGFR, NLGN2, NLGN3, NLGN4X, NLGN4Y, NOMO1, NOMO2, NOMO3, NOTCH1, NOTCH2, NOTCH4, NPDC1, NPHS1, NPHS2, NPR2, NPR3, NPTN, NRCAM, NRG1, NRG2, NRG4, NRN1, NRROS, NRXN1, NRXN2, NRXN3, NSG1, NTM, NTRK1, NTRK2, NTRK3, NUAK2, NXPE1, OC90, OGFOD3, OLR1, OPALIN, OSBPL5, OSBPL8, OSCAR, OSMR, OSTM1, OTOF, PACRG, PALD1, PARM1, PARVA, PBXIP1, PCDH1, PCDH10, PCDH11X, PCDH12, PCDH17, PCDH18, PCDH19, PCDH7, PCDH8, PCDH9, PCDHA1, PCDHA12, PCDHA13, PCDHA2, PCDHA3, PCDHA4, PCDHA5, PCDHA6, PCDHA7, PCDHAC1, PCDHAC2, PCDHB1, PCDHB10, PCDHB11, PCDHB13, PCDHB14, PCDHB15, PCDHB2, PCDHB3, PCDHB4, PCDHB5, PCDHB6, PCDHB7, PCDHB9, PCDHGA1, PCDHGA11, PCDHGA12, PCDHGA3, PCDHGA4, PCDHGA5, PCDHGA6, PCDHGA7, PCDHGB1, PCDHGB2, PCDHGB4, PCDHGB5, PCDHGB6, PCDHGB7, PCDHGC4, PCDHGC5, PCLO, PDCD1, PDCD1LG2, PDGFRA, PDGFRB, PDLIM5, PEAR1, PECAM1, PFDN1, PFN2, PGRMC1, PGRMC2, PI16, PIANP, PIGR, PIK3IP1, PILRA, PILRB, PKHD1, PKHD1L1, PLAAT1, PLAAT2, PLAAT4, PLAUR, PLIN1, PLIN5, PLSCR4, PLSCR5, PLVAP, PLXDC1, PLXDC2, PLXNA1, PLXNA2, PLXNA3, PLXNA4, PLXNB2, PLXNB3, PLXNC1, PLXND1, PMEL, PMEPA1, PNLDC1, PODXL, PODXL2, POLR2J3, PPFIA1, PPP1R3A, PPP1R3F, PRAP1, PRIMA1, PRLR, PRND, PRNP, PROCR, PROS1, PRRG1, PRRG2, PRRG3, PRRG4, PRUNE2, PSCA, PTGFRN, PTPRA, PTPRB, PTPRD, PTPRE, PTPRF, PTPRG, PTPRH, PTPRJ, PTPRK, PTPRM, PTPRN2, PTPRQ, PTPRR, PTPRS, PTPRT, PTPRU, PTPRZ1, PTTG1IP, PVR, PVRIG, RAB18, RAET1E, RAET1G, RAET1L, RAMP1, RAMP2, RAMP3, RCAN2, RDH16, RECK, RELCH, RELL1, RELL2, RELT, RET, RGMB, RGS9BP, RGSL1, RMDN2, RNF112, RNF122, RNF128, RNF13, RNF144A, RNF144B, RNF148, RNF149, RNF150, RNF152, RNF167, RNF180, RNF183, RNF222, RNF24, RNF43, ROBO1, ROBO2, ROBO4, ROR1, ROR2, RPGR, RPRM, RPRML, RTBDN, RTL1, RTN4R, RTP1, RTP2, RTP3, RTP4, RYK, S100A10, SAA2-SAA4, SAMD5, SAYSD1, SCARA3, SCARA5, SCARB1, SCARB2, SCIMP, SDK1, SDK2, SECTM1, SEL1L, SEL1L2, SELE, SELENOK, SELL, SELP, SELPLG, SEMA4A, SEMA4B, SEMA4C, SEMA4D, SEMA4F, SEMA4G, SEMA5A, SEMA5B, SEMA6A, SEMA6B, SEMA6C, SEMA6D, SEMA7A, SERAC1, SERPINA10, SEZ6L, SEZ6L2, SGCA, SGCB, SGCE, SGCG, SGCZ, SH3TC1, SHISAL1, SHISAL2A, SHISAL2B, SHLD2, SIGIRR, SIGLEC1, SIGLEC10, SIGLEC11, SIGLEC12, SIGLEC14, SIGLEC15, SIGLEC5, SIGLEC6, SIGLEC7, SIGLEC8, SIGLEC9, SIGLECL1, SIGMAR1, SIRPA, SIRPB1, SIRPB2, SIRPG, SIT1, SLAMF1, SLAMF6, SLAMF7, SLAMF8, SLAMF9, SLFN12L, SLIT2, SLITRK1, SLITRK2, SLITRK3, SLITRK4, SLITRK5, SLITRK6, SMAD2, SMAGP, SMCO2, SMCO3, SMCO4, SMG8, SMG9, SMIM1, SMIM10, SMIM12, SMIM14, SMIM17, SMIM19, SMIM2, SMIM20, SMIM22, SMIM3, SMIM5, SMIM8, SMIM9, SMLR1, SMOC2, SMYD4, SNPH, SORCS1, SORCS2, SORCS3, SORL1, SPACA1, SPACA3, SPATA3, SPATA31D1, SPATA31E1, SPATA31F1, SPATA9, SPEM1, SPINT1, SPINT2, SPRED1, SPRED2, SPRED3, SPRY1, SPRY2, SPRY3, SPRY4, SSBP2, SSMEM1, ST14, STAB1, STAB2, STX12, STX16, STX18, STX1B, STX2, STX3, STX5, STX6, STX7, STX8, SUSD1, SUSD2, SUSD3, SUSD4, SUSD6, SYBU, SYT14, SYT15, SYT2, SYT3, SYT5, SYT6, SYT7, SYT8, SYT9, TACSTD2, TAPBPL, TARM1, TAX1BP1, TBC1D23, TBC1D3, TBC1D30, TBC1D5, TBC1D7, TCTA, TCTN2, TCTN3, TECTA, TECTB, TEK, TENM1, TENM2, TENM3, TENM4, TEX101, TEX264, TEX29, TEX38, TFRC, TGFA, TGFBR1, TGFBR2, TGFBR3L, THAP4, THBD, THSD1, THSD4, THSD7A, THSD7B, THY1, TIE1, TIMD4, TLR1, TLR10, TLR2, TLR3, TLR4, TLR5, TLR6, TLR7, TLR8, TMCO2, TMCO5A, TMED1, TMED10, TMED2, TMED3, TMED4, TMED5, TMED7, TMED9, TMEFF1, TMEM106A, TMEM106B, TMEM108, TMEM11, TMEM123, TMEM130, TMEM131L, TMEM132A, TMEM132B, TMEM132C, TMEM132D, TMEM132E, TMEM154, TMEM158, TMEM167A, TMEM183A, TMEM190, TMEM191B, TMEM210, TMEM213, TMEM231, TMEM240, TMEM25, TMEM252, TMEM51, TMEM52, TMEM53, TMEM59, TMEM59L, TMEM61, TMEM89, TMEM9, TMEM92, TMEM95, TMEM98, TMEM9B, TMIGD1, TMIGD2, TMX1, TMX4, TNFRSF10C, TNFRSF11A, TNFRSF12A, TNFRSF13B, TNFRSF13C, TNFRSF14, TNFRSF17, TNFRSF18, TNFRSF19, TNFRSF1A, TNFRSF1B, TNFRSF21, TNFRSF4, TNFRSF8, TNFRSF9, TNFSF13B, TNFSF14, TNFSF8, TNMD, TP53I13, TPBG, TPBGL, TRAF3IP3, TRAT1, TRDN, TREM1, TREM2, TREML1, TREML2, TRIL, TRIM13, TRIM55, TRIM59, TRIQK, TSC2, TSNARE1, TTC14, TXNDC11, TXNDC15, TXNDC16, TYRO3, TYROBP, TYRP1, ULBP1, ULBP2, UMODL1, UNC5A, UNC5B, UNC5D, UNC79, UPK2, UPK3A, UPK3B, UPK3BL1, UQCC5, USH2A, VASN, VCAM1, VLDLR, VOPP1, VSIG1, VSIG10, VSIG10L, VSIG4, VSIG8, VSTM1, VSTM4, VSTM5, WDFY4, WDR11, WDR17, WDR33, WDR83OS, WHRN, WNT10A, WNT4, XG, ZAN, ZNRF3, ZNRF4, ZP2, ZP3, ZP4, ZPLD1
